Gene lists read by software from the paper's tables and supplementary files (Rummagene). Names were converted to human gene symbols, whatever the organism studied; row order is not kept.

Genes (6): CCR6, CCR4, CCR10, CCR8, CCR5, CXCR4
Column: main.nxml--Chemokine_receptor_on_Treg
Caption: the underlying mechanism has been discussed below in breast cancer and several human malignancies (**Table 1**)  List of chemokine networks that play crucial role in the tumor-infiltration of Tregs: Major interaction is facilitated by CCR10‐CCL28, CCR5-CCL5/8, CXCR4-CXCL12, CCR4‐CCL17/22, CCR6-CCL20, CCR8‐CCL1, and CXCR3/CCR5‐CCL9/10/11 axes which are responsible for the tumor-infiltration of TregsCCL28CCL5/8CXCL12CCL22/17CCL20CCL1CXCL9/10/11

Paper: PMC9040151
